Gene lists read by software from the paper's tables and supplementary files (Rummagene). Names were converted to human gene symbols, whatever the organism studied; row order is not kept.

Genes (5): C3, CFI, CFHR1, CFH, CD46
Column: mmc1.xlsx-C3_SNPs_stratification_analysis-Unnamed_7
Caption: Supplementary Data 1

Paper: PMC9928680
